Paper: PMC8802997
Gene lists read by software from the paper's tables and supplementary files (Rummagene). Names were converted to human gene symbols, whatever the organism studied; row order is not kept.

Column: v1.xml-Table_I-Unnamed_0
Genes (15): ACSL1 ACSL3 ACSL4 ACSL5 ACSL6 ALOX5AP CCL2 CCL5 ELOVL5 FADS1 FADS2 GAPDH IL6 LTA4H NOS2
